Gene lists read by software from the paper's tables and supplementary files (Rummagene). Names were converted to human gene symbols, whatever the organism studied; row order is not kept.

Genes (20): SPOCK3, MSMB, CXCL8, CXCL13, TRPA1, MAOB, RPLP0, PF4, CXCL1, HSD17B2, CXCL2, PPBP, CXCL5, PAGE4, IL24, SALL1, CXCL3, ACTA2, GAPDH, CXCL6
Column: 1471-2407-9-317-S1.doc-0-Gene
Caption: (qPCR) were used to validate expression obtained by DNA arrays. For each cell/tissue sample, **1**  Additional file 1Primer sequences used for RT-PCR. List of gene specific primers used for PCR  Click here for file

Genes (8): AR, CNTN1, CALD1, PENK, CNN1, ACTA2, VIM, DES
Column: 1471-2407-9-317.nxml--Unnamed_0
Caption: Prostatic stromal cells are predominantly smooth muscle cells (SMC), characterized by desmin/DES, caldesmon/CALD**1**  Smooth muscle differentiation in CP stromal cellsACTA2ARDESCALD1VIMCNN1PENKCNTN1

Paper: PMC2745432
